Paper: PMC11611151
Source: Rummagene, which extracts columns of genes from supplementary tables. Genes are given as human symbols even where the study used another organism, and not in the table's order.

Column: pone.0313768.s009.xlsx-miRNA_target_filter-Unnamed_7
Genes (345): KPNA3, YBX3, GRIN3B, BCL6, LGR4, TRIM63, PFN2, MYL3, CD55, NRAS, FRAT1, HTR3A, TP63, KLF4, CFL2, CACNA2D1, PPP2CA, C1QC, KLF5, ITGA11, JAG1, FST, SLC12A2, LAMP2, GNAS, TFDP1, TRAF3, CX3CR1, DES, SMAD3, COL3A1, RORA, MYL2, ID2, TFRC, UCHL3, CD79A, KMT2A, PTPN3, ADCY7, APOA2, CDC42EP3, FOS, SDC4, PLEKHA3, MYH7, RAPGEF2, DDX5, HDAC8, UBE2H, FBXW7, GAA, FGFR1, THPO, ADAMTS9, CCL11, RHOA, HSPA4, MAPK1, CRK, PPP3R1, TAB3, ABCB8, PTGS1, PDE8A, BACH1, TAB1, PDE2A, NRP2, SMARCA4, GPR132, PRKAA2, TRPM7, VHL, COQ8A, FGF13, HSPA8, RBL1, INHBB, FARP2, HERPUD1, HDAC3, CD200, SLK, MDM4, PTPRF, MITF, BUB3, LYVE1, PSEN1, UQCR11, ITGA10, FGD1, MMP15, PIAS2, PIK3CD, MRC1, TNFRSF10A, TSC1, HSPB6, PDHB, ITGB1, CNR1, MFN2, NFATC2, KDR, ATP2A2, PTPN11, CDK19, TIMM9, USP13, SMS, PMEPA1, CCRL2, KCNJ11, ADAM10, RNASE2, USP25, SMURF2, IRF5, COL12A1, ADAMTS14, RAE1, DDX6, HIPK2, EDNRA, AHCTF1, TXN2, NFATC3, ALS2, PRPF38A, POLR1A, RAP1GAP, ACSS2, MFNG, ADAM12, FGD3, RALB, NFIB, ISCU, PPP1R7, DLG1, ADAMTS5, TRPV4, APP, CEBPB, DHX16, TBX21, ACOX1, SSR3, CXCL14, CLCN3, CCKBR, ZC3HAV1, SOCS3, SLC8A1, DNAJB6, HOXA10, ZDHHC17, BSCL2, SKI, WNT4, GABRG3, PDHX, COL22A1, CYP2U1, AMOT, HK2, HPS1, E2F3, SIRT3, IGF1R, PDGFRB, E2F5, PDLIM7, SAFB, USP19, PER3, HADH, PDK4, PTEN, TARBP2, DNMT3B, TGFBR1, MAP3K1, MAPK14, RPL13A, MAPK8, CREB3L2, APLN, FOSL2, CASP2, JUND, PNPLA3, GJC1, ZNF148, SIK3, PICALM, ABCG2, ANK1, MEGF6, TCF12, ATG5, RHOB, TLK2, COXFA4, TSC22D3, TPM3, SOD3, TNFRSF13B, NUP35, EGLN2, RCAN2, WIPF1, SLC2A4, RPS8, COL6A2, ATG16L1, VASP, JARID2, SLC37A4, ACSL1, DNAJC3, NSL1, UBR2, FOSB, HLA-DQA1, SMARCC1, UBE2B, SYN3, PLRG1, DKK3, HRH1, PPP3CB, PPM1L, ETFA, COL2A1, NR6A1, HTRA1, CRY2, FES, HHAT, LRRC8A, GSN, TRAF5, GJA1, CEBPA, ADCY2, NCK2, UBE2N, GABRA2, MLYCD, NAPA, NFIC, HP, BHLHE40, S100B, HMOX2, SLC16A1, SDHD, DHCR24, MCL1, SDHC, USP2, LPL, STAT3, CNTFR, MAP2K1, COL5A2, IL6ST, RFX4, YY1, COL25A1, CAT, PRDM16, SOX4, SIX3, EGFR, ITGA4, FN1, THRA, ITGAV, ATP2C1, ERRFI1, FGFR3, DAB2, EFNB1, SMAD5, SNX9, GNAI3, MYL4, CPE, MYLK, CDKN1A, IL27RA, PTPN2, CLDN11, CPLX2, NDUFS2, GRB10, FURIN, LEFTY2, MAP3K3, CPB2, MECP2, PRKAB2, IQGAP1, CIITA, FGF18, SLCO3A1, ARL6IP5, GNAO1, PKIA, DHFR, NPM1, MAPT, SCN3B, IRS1, EGLN3, WIF1, RAD23B, ZFHX3, VPS26A, TUBD1, VPS37C, CAV3, DCTN4, MAPK9, RCOR1, PPP1R8, ARPC5, TRRAP, RUNX1T1, NOTCH3, KCNMB3, EIF4A2, NFIA, EPHB4, PPM1B, KIF23, DNAJA1, ZEB2, HOMER1, NPY1R, E2F6
